Gene lists read by software from the paper's tables and supplementary files (Rummagene). Names were converted to human gene symbols, whatever the organism studied; row order is not kept.

Genes (30): AMPD2, AP4B1, AP4E1, AP4M1, AP4S1, AP5Z1, ARL6IP1, ATP13A2, C19orf12, CAPN1, CPT1C, CYP2U1, DDHD2, ENTPD1, ERLIN1, FARS2, GBA2, GJC2, HPDL, IBA57, MAG, MTRFR, NT5C2, PCYT2, SELENOI, SLC33A1, TFG, UBAP1, UCHL1, VPS37A
Column: zr-44-650-S1.pdf-0-SPG41
Caption: Supplementary data to this article can be found online  Click here for additional data file

Genes (14): AP4B1, AP4E1, ATP13A2, CAPN1, ENTPD1, ERLIN1, IBA57, MTRFR, NT5C2, PCYT2, TECPR2, TFG, UBAP1, VPS37A
Column: zr-44-650-S1.pdf-0-SPG41_1
Caption: Supplementary data to this article can be found online  Click here for additional data file

Genes (35): AMPD2, AP5Z1, ARL6IP1, ATL1, ATP13A2, B4GALNT1, BSCL2, CAPN1, CPT1C, CYP7B1, DDHD1, DDHD2, DSTYK, ERLIN1, FA2H, FARS2, GBA2, HPDL, HSPD1, KIF1A, MAG, NIPA1, NT5C2, PCYT2, PLP1, PNPLA6, REEP1, RTN2, SPAST, SPG7, TFG, UBAP1, UCHL1, ZFYVE26, ZFYVE27
Column: zr-44-650-S1.pdf-1-Infancy
Caption: Supplementary data to this article can be found online  Click here for additional data file

Genes (36): AMPD2, AP5Z1, ARL6IP1, ATL1, ATP13A2, B4GALNT1, BSCL2, CAPN1, CPT1C, CYP7B1, DDHD1, DDHD2, DSTYK, ERLIN1, FA2H, FARS2, GBA2, HPDL, HSPD1, KIF1A, MAG, NIPA1, NT5C2, PCYT2, PLP1, PNPLA6, REEP1, RTN2, SPAST, SPG7, TECPR2, TFG, UBAP1, UCHL1, ZFYVE26, ZFYVE27
Column: zr-44-650-S1.pdf-1-Unnamed_0
Caption: Supplementary data to this article can be found online  Click here for additional data file

Genes (8): AP4M1, FARS2, HSPD1, KIF5A, MAG, TFG, UBAP1, ZFYVE27
Column: zr-44-650-S1.pdf-2-Gene
Caption: Supplementary data to this article can be found online  Click here for additional data file

Genes (14): AP5Z1, ATL1, DSTYK, FA2H, FARS2, IBA57, MAG, PCYT2, PLP1, REEP1, SELENOI, SPAST, SPG21, UCHL1
Column: zr-44-650-S1.pdf-4-D1
Caption: Supplementary data to this article can be found online  Click here for additional data file

Genes (10): CPT1C, GJC2, HPDL, HSPD1, KIF1A, KIF5A, NIPA1, RTN2, SPG7, UBAP1
Column: zr-44-650-S1.pdf-5-1
Caption: Supplementary data to this article can be found online  Click here for additional data file

Paper: PMC10236304
